Paper: PMC13663441
Gene lists read by software from the paper's tables and supplementary files (Rummagene). Names were converted to human gene symbols, whatever the organism studied; row order is not kept.

Column: v1.xml-Table_3-Gene_Name
Genes (7): FRAS1, CLDN4, CDH17, CTH, KYAT1, GRIN1, COL1A1
